Source: Rummagene, which extracts columns of genes from supplementary tables. Genes are given as human symbols even where the study used another organism, and not in the table's order.

Genes (334): GCKR BCCIP CHTOP POLDIP3 RPS15 MBTPS1 SRSF2 IPO9 KHDRBS1 EGR2 MAGOH TP53 EIF4A3 SEH1L TPR BARD1 NMD3 PPM1A THOC7 JUP SRRM1 SNUPN HYAL2 SHH GTSE1 NUP205 ZIC1 SLU7 SMG6 RBM15B CDC40 PABPN1 CSE1L LSG1 XPOT RPAIN TNPO3 RGPD1 THOC2 SMN2 RSRC1 XPO4 SRSF4 CD36 BAG3 CHCHD4 GLI3 DDX20 IWS1 FLNA PSEN1 SRSF6 PPP1R10 NXF1 SIX2 NUP50 IPO4 DNAJC27 NUP160 NXF2 KPNA2 NOLC1 SFN GEMIN4 SNRPE PSIP1 RGPD2 RPL23 RAB23 RBM4 PPP1R12A NUP93 IPO7 CABP1 HEATR3 AGFG1 TXN TSC1 CASC3 SRSF7 DHX38 NUP88 NUP210 THOC1 NUP153 ALKBH5 MAPK1 PTGS2 MAPK14 NOL6 IL1B LTV1 ALYREF DUSP16 PRKACA PRICKLE1 STYX MCM3AP SETD2 UPF1 CPSF2 ANGPT1 ENY2 AGTR2 SYK APPL1 HNRNPA2B1 DDX39B IPO11 ZC3H3 GLE1 STRADA NUP35 PPP1CC PML DHX9 FBXO22 NPM1 UBR5 HHEX TNPO1 UHMK1 GEMIN2 CDK5 NUP98 CPSF6 YTHDC1 U2AF2 SMG5 PTPN11 RANBP17 NUP37 PTPN14 BANF1 RBM22 ANP32B CCHCR1 TNPO2 DDX39A IPO8 RANBP3 PRKCD SNRPG SMN1 SMURF1 RPSA ANKLE1 GEMIN6 ECT2 PCID2 NF1 SNRPD1 RAN GAS6 SNRPF NUTF2 UPF3A U2AF1L4 KPNA7 MAGOHB STAT3 NPAP1 NUP58 ZPR1 LZTS2 NUP133 SLBP SMAD3 SNRPD2 HDAC3 ZC3H11D LMNA NUP62 HCLS1 KPNA5 PRKAG1 NUP107 NUP43 AGT U2AF1 FYTTD1 ANP32D RBM27 XPO6 NEMF XPO7 IFI27 TMCO6 SRSF11 TARDBP THOC6 SARNP NXF2B NCBP1 NUP62CL NEDD4 GEMIN7 IPO5 RGPD3 PHAX FIP1L1 CAMK1 ZNF593 CHP2 CITED1 POM121 TCF7L2 SYMPK EFCAB7 TSC2 DDX19B WDR33 XPO1 CPSF4 SRSF1 KPNA6 RGPD6 THOC3 CBLB HNRNPA1 SEC13 MDM2 SUFU TGFB1 SDAD1 POM121L12 TRIM28 XPO5 NCBP2 TXNIP MDFIC GEMIN5 CALR SRSF9 RNPS1 MAVS FERMT1 RGPD8 AKAP8L CHP1 FGF9 YWHAE DDX25 PHB2 RIOK2 KPNA1 CTDSPL2 PIK3R1 SIX3 GEMIN8 PKIA NUP155 POLR2D RBM26 NUP85 APOD HTATIP2 ATXN1 STRADB NUP54 SP100 SSB DRD1 ZC3H11A UPF3B SUPT6H EMD EIF4E PARK7 ANKRD54 LEP RANBP3L HMGA1 NXF3 ABCE1 DMAP1 RANBP2 RGPD5 PTTG1IP SMG7 KPNB1 KPNA4 SRSF5 CDH1 KPNA3 GSK3B RAPGEF3 SRSF3 BMP4 CPSF1 MALT1 RRS1 SNRPD3 HIKESHI ZC3H12A NUP214 RGPD4 RGS14 PIK3R2 NXT2 POM121C NXT1 MX2 SNRPB UPF2 SMG1 MMP12 EIF6 NEUROD1 PKIG SPRN BACH2 NUP42 THOC5 PPP3CA EIF5A IFNG NUP188 AKAP13 SMO RBM8A AHCYL1 RITA1 POM121L2 NDC1 APPL2 PKD1 RAE1 AKT1 IPO13 RANGAP1 RANBP6 CPSF3 ANP32A
Column: 12885_2020_7552_MOESM9_ESM.xlsx-Supplemental_table_3-AAAS
Caption: the training cohort. From the matrix of 660 gliomas and 336 genes (Supplementary Table **5**)  Additional file 9: Supplemental Table 5. The list of 336 nuclear transport related genes

Genes (249): CHP1 FERMT1 LTV1 GAS6 NUP155 EIF4E PML CHP2 ANKRD54 PKIA SMAD3 SNRPD1 ZC3H12A APPL1 BANF1 CSE1L RPS15 GTSE1 BARD1 IFNG NCBP2 SMN2 STYX NUP37 SLBP PRKCD RGPD1 EIF5A BCCIP KHDRBS1 SRSF7 IPO7 ENY2 SNRPD2 FLNA CPSF2 TGFB1 STRADB KPNA6 SMURF1 SNRPG IPO4 PRKAG1 WDR33 NUP160 DHX38 U2AF1L4 CPSF4 XPO4 SMG6 SRSF4 SFN RRS1 NCBP1 NUP93 NUP62 ANP32D SUPT6H TMCO6 NUP62CL GEMIN2 PPP1CC GEMIN6 LZTS2 CAMK1 RPL23 TCF7L2 NUP43 HDAC3 SRSF9 NXT1 NEMF RGS14 TP53 PTPN14 AAAS SPRN RBM26 PHAX RANBP6 DDX25 PIK3R1 SRRM1 SNUPN NXT2 NUP98 SEC13 SMO RAPGEF3 IWS1 PPP1R12A BMP4 MCM3AP PRICKLE1 MDM2 PPP3CA DNAJC27 IFI27 HEATR3 FBXO22 SIX2 SLU7 SYK CDK5 ATXN1 TNPO2 PTPN11 GLE1 TSC1 KPNA2 MALT1 SHH GSK3B SNRPF SYMPK POLR2D LSG1 HTATIP2 SEH1L ZC3H11D SUFU THOC5 KPNA4 UBR5 HNRNPA2B1 PKIG XPO1 MDFIC RITA1 SRSF5 PCID2 NUP54 RAE1 CDC40 CITED1 GLI3 CPSF3 KPNA5 AKT1 MAGOHB ANP32A SMG1 SNRPE ABCE1 YTHDC1 STAT3 CASC3 UPF3A RAN NUP214 DDX20 RPSA SETD2 SIX3 POLDIP3 PPP1R10 NF1 CCHCR1 HMGA1 MAPK1 SDAD1 EFCAB7 TSC2 THOC6 RBM4 FGF9 NUP205 NUP107 NUP188 TNPO1 ECT2 RGPD3 DDX19B SRSF2 PSIP1 THOC7 U2AF1 TXN PARK7 GEMIN7 PRKACA SARNP BAG3 ZNF593 ALKBH5 RGPD6 RANBP3L KPNA7 CD36 NUTF2 SNRPB GCKR EIF4A3 HYAL2 ZC3H11A RANBP17 U2AF2 MAGOH NOLC1 CBLB POM121 RGPD5 ALYREF NUP85 SMN1 XPO7 RSRC1 EIF6 PPM1A LEP ZIC1 PABPN1 HCLS1 SRSF3 APPL2 CABP1 FYTTD1 RANBP2 NDC1 SRSF11 MAPK14 NUP35 SMG7 NUP133 AKAP8L MX2 CHTOP HNRNPA1 THOC3 NUP210 RGPD2 DDX39A SP100 RANGAP1 TRIM28 NPM1 NXF3 ANGPT1 JUP RGPD4 AHCYL1 UPF2 LMNA POM121C HHEX AKAP13 EMD TPR NUP88
Column: 12885_2020_7552_MOESM10_ESM.xlsx-Supplemental_table_4-CALR
Caption: glioma samples and nuclear transport-related genes in the training cohort. From the matrix of **6**  Additional file 10: Supplemental Table 6. The list of 251 genes filtered by Univariate Cox regression analysis

Paper: PMC7654069
